Paper: PMC11985372
Source: Rummagene, which extracts columns of genes from supplementary tables. Genes are given as human symbols even where the study used another organism, and not in the table's order.

Column: BJH-206-1121.nxml-TABLE_1-Best_response
Genes (16): ASXL1 CALR CBL EZH2 FLT3 IDH2 JAK2 MPL NPM1 NRAS RUNX1 SRSF2 STAG2 TP53 U2AF1 WT1
